Source: Rummagene, which extracts columns of genes from supplementary tables. Genes are given as human symbols even where the study used another organism, and not in the table's order.

Genes (41): ATP5PF, C2, GPANK1, F3, C4A, C7, ELSPBP1, RLN2, MAB21L3, F7, DIO3, CENPX, WHR1, C6, HSPB8, ARHGEF15, F10, BAG6, PRB3, PLEKHM1, F5, H1-0, F9, NDUFA2, C9, USE1, ACKR2, UBA7, F11, F8, F12, C5, C3, CLIC1, HMX1, MSH5, CD80, DIO2, C6orf47, C12orf57, F2
Column: NIHMS1631389-supplement-Supp_Table_1.xlsx-PlateFramev6_0-1-Well_Position
Caption: Supplementary Table 1 Staple sequences for goniometers with +90° tilt and 414-nt barcode bit

Paper: PMC7956247
